Paper: PMC12386518
Gene lists read by software from the paper's tables and supplementary files (Rummagene). Names were converted to human gene symbols, whatever the organism studied; row order is not kept.

Column: ijms-26-07932.nxml-Table_1-Hub_Gene; ijms-26-07932.nxml-Table_2-Hub_Gene
Genes (5): UQCRC2, SUCLG1, NDUFS1, UQCRC1, PDHA1

Column: ijms-26-07932.nxml-Table_3-Gene_Factor
Genes (14): FNDC5, NAMPT, UQCRC2, GHRL, NDUFS1, RETN, ITLN1, METRNL, UQCRC1, LEP, SUCLG1, NNMT, PDHA1, RBP4
